Paper: PMC11161724
Gene lists read by software from the paper's tables and supplementary files (Rummagene). Names were converted to human gene symbols, whatever the organism studied; row order is not kept.

Column: MOL2-18-1631.nxml-Table_1-Antigen
Genes (8): COMT DDC DRD2 DRD3 DRD4 DRD5 SLC6A3 TH
